Source: Rummagene, which extracts columns of genes from supplementary tables. Genes are given as human symbols even where the study used another organism, and not in the table's order.

Genes (25): TMEM171, ISL2, TSHZ3, BCOR, HOXD13, EVX2, HOXD8, TIPE3, DLX6, ADRA1D, PTPRS, BNC1, TRPM8, ZNF311, OSR1, HOXD9, EVX1, ITPKA, TFAP2A, LMF1, HOXA2, ACTRT2, HOXD10, CLIC6, EPHB3
Column: pone.0340786.s002.xlsx-Supplementary_Table_2-Unnamed_8

Genes (8): HOXD9, EVX1, ACTRT2, EVX2, HOXD8, HOXD13, ZNF311, LMF1
Column: pone.0340786.s003.xlsx-Supplementary_Table_3-Unnamed_8

Paper: PMC12854444
